Source: Rummagene, which extracts columns of genes from supplementary tables. Genes are given as human symbols even where the study used another organism, and not in the table's order.

Genes (23): NT5C2, ARHGAP42, SLC4A7, NPR3, NPPB, ADM, JAG1, ULK3, FGF5, GOSR2, PLCE1, MOV10, GUCY1B1, HFE, MECOM, SH2B3, SLC39A8, ZNF652, ATP2B1, ULK4, PLEKHA7, EBF1, CABCOCO1
Column: CG-6-446.nxml--Reported_Gene
Caption: GWAS Loci for BPMOV10SLC4A7MECOMSLC39A8GUCY1A3–GUCY1B3NPR3–C5orf23EBF1HFEBAT2–BAT5CACNB2(59)PLCE1ADMFLJ32810–TMEM133FURIN–FESGOSR2JAG1GNAS–EDN3MTHFR–NPPBULK4FGF5CACNB2(39)C10orf107CYP17A1–NT5C2PLEKHA7ATP2B1SH2B3TBX5–TBX3CYP1A1–ULK3ZNF652

Paper: PMC3426779
